Paper: PMC8415373 (part 3 of 5)
Source: Rummagene, which extracts columns of genes from supplementary tables. Genes are given as human symbols even where the study used another organism, and not in the table's order.

Column: supp_gr.275677.121_Supplemental_Table_S5.xlsx-NA12718-Gene
Caption: Supplemental Material
Genes (58): ACOT9, AKAP17A, ARHGAP4, ARMCX3, ARMCX6, ASMTL, BEX4, BTK, C1GALT1C1, CD99L2, CYBB, DHRSX, DYNLT3, ELF4, FAM50A, FLNA, FMR1, GTPBP6, HAUS7, HCCS, HCFC1, IDS, IRAK1, KDM6A, LAMP2, MAGED2, MAGEH1, MBNL3, MED12, MED14, MORF4L2, MTMR1, NXT2, P2RY8, PDK3, PIGA, PRPS2, PUDP, RTL8C, SASH3, SAT1, SEPTIN6, SH3BGRL, SLC38A5, SLC9A7, SNX12, STK26, SUV39H1, TAF9B, TBC1D25, TCEAL4, TMSB4X, TRAPPC2, TRMT2B, VMA21, XIAP, ZBTB33, ZNF275

Column: supp_gr.275677.121_Supplemental_Table_S5.xlsx-NA12763-Gene
Caption: Supplemental Material
Genes (65): ACOT9, AKAP17A, ALG13, APOO, ARHGAP4, ARHGAP6, ARMCX5, ASMTL, ATP7A, ATRX, BTK, C1GALT1C1, CD99L2, CHM, CLIC2, CYBB, DMD, DNASE1L1, DYNLT3, EBP, EDA2R, EIF2S3, GPKOW, HCCS, HCFC1, HUWE1, IDS, IL3RA, ITM2A, KDM6A, KLHL15, MAGED1, MAP7D3, MBTPS2, MSL3, MTMR1, NXT2, P2RY8, PGK1, PHF6, PHF8, PJA1, PRKX, PUDP, RAP2C, RBM3, SEPTIN6, SLC9A7, SMC1A, SNX12, STEEP1, STS, SUV39H1, TAF9B, TCEAL4, TFE3, TSC22D3, TXLNG, VBP1, VMA21, WWC3, XIAP, ZBED1, ZBTB33, ZFX

Column: supp_gr.275677.121_Supplemental_Table_S5.xlsx-NA12776-Gene
Caption: Supplemental Material
Genes (67): ACOT9, AIFM1, AKAP17A, APEX2, ARHGAP4, ARMCX3, ASMTL, ATG4A, ATRX, BTK, C1GALT1C1, CD99L2, CFP, DMD, DYNLT3, EDA2R, EIF1AX, ELF4, FAM50A, FLNA, GRIPAP1, GTPBP6, HTATSF1, IDS, MAGED2, MED12, MED14, MORF4L2, MTMR1, PDHA1, PHF8, PHKA2, PIGA, PLCXD1, PPP2R3B, PRKX, PRPS2, RAB33A, RPS6KA3, SASH3, SAT1, SEPTIN6, SLC25A43, SLC25A5, SLC25A6, SLC9A7, SMS, SNX12, STK26, SUV39H1, SYAP1, TAB3, TBC1D25, TFE3, THOC2, TIMM17B, TIMP1, TMEM164, TRAPPC2, TXLNG, UPRT, USP9X, VMA21, XIAP, ZBED1, ZBTB33, ZNF275

Column: supp_gr.275677.121_Supplemental_Table_S5.xlsx-NA12815-Gene
Caption: Supplemental Material
Genes (61): ACOT9, AIFM1, APEX2, APOO, ARMCX3, ASMTL, ATP11C, BTK, C1GALT1C1, CD99L2, CENPI, CYBB, DKC1, DNASE1L1, DOCK11, EIF2S3, FAM3A, G6PD, GPKOW, GTPBP6, HNRNPH2, HUWE1, IDS, IL3RA, IRAK1, KDM6A, LAMP2, MAGED2, MAGEH1, MED12, MED14, NXT2, PHF6, PLCXD1, PLXNA3, PPP2R3B, PRICKLE3, PRKX, PUDP, RBM10, RLIM, SASH3, SEPTIN6, SLC25A43, SLC9A7, SMC1A, SNX12, SUV39H1, TAF9B, TBC1D25, TMEM164, TSR2, TXLNG, UBL4A, USP9X, VBP1, VMA21, XIAP, ZBED1, ZBTB33, ZDHHC9

Column: supp_gr.275677.121_Supplemental_Table_S5.xlsx-NA12830-Gene
Caption: Supplemental Material
Genes (25): ACOT9, ARHGAP4, CLIC2, COX7B, DDX3X, DKC1, DMD, HTATSF1, IDS, ITM2A, MORF4L2, RPS4X, SASH3, SEPTIN6, SH3BGRL, TAF9B, TCEAL4, TFE3, TIMP1, TMEM164, TXLNG, UBA1, VBP1, ZBED1, ZBTB33

Column: supp_gr.275677.121_Supplemental_Table_S5.xlsx-NA18488-Gene
Caption: Supplemental Material
Genes (77): ACOT9, AIFM1, APOO, ARHGAP4, ARMCX3, ASMTL, ATP11C, ATP6AP2, ATP7A, ATRX, BRCC3, CD99L2, CETN2, CUL4B, CYBB, DKC1, DNASE1L1, EDA2R, EIF1AX, EIF2S3, ELF4, EOLA1, EOLA2, FAM199X, FAM3A, FLNA, FMR1, G6PD, GDI1, HCFC1, HTATSF1, IDH3G, IDS, INTS6L, IRAK1, ITM2A, KDM5C, LAGE3, LAMP2, MED14, MSL3, MSN, MTMR1, NONO, OGT, PABIR2, PHF8, PIGA, PIR, PLS3, PRKX, RAB39B, RADX, RBM3, RPL10, RPS4X, SASH3, SAT1, SEPTIN6, SLC25A6, SLC9A6, SLC9A7, STK26, SUV39H1, TBC1D25, TLR7, TMSB4X, TRAPPC2, TSC22D3, TXLNG, UBE2A, UPRT, VBP1, VMA21, WWC3, ZBTB33, ZMYM3

Column: supp_gr.275677.121_Supplemental_Table_S5.xlsx-NA18499-Gene
Caption: Supplemental Material
Genes (83): ACOT9, AKAP17A, ALG13, APEX2, ASMTL, ATG4A, ATP11C, ATP7A, BTK, C1GALT1C1, CD99L2, CDK16, CENPI, CUL4B, CYBB, DDX3X, DKC1, EDA2R, EIF1AX, EIF2S3, ELF4, EOLA1, FAM3A, FLNA, G6PD, GDI1, GPKOW, GRIPAP1, GTPBP6, HAUS7, HCFC1, HNRNPH2, IDH3G, IDS, IGBP1, IRAK1, ITM2A, KDM6A, KIF4A, LAGE3, LAMP2, MAGED2, MBTPS2, MED14, MSL3, NSDHL, OTUD5, P2RY10, P2RY8, PDHA1, PDK3, PHF8, PIM2, PLCXD1, PLS3, POLA1, PRDX4, PRKX, PRPS2, RAB9A, RPL10, RPS6KA3, SEPTIN6, SH3KBP1, TAF9B, TBC1D25, TCEAL3, TIMP1, TLR7, TMSB4X, TRAPPC2, TSPYL2, TSR2, TXLNG, UBA1, UPRT, USP9X, XIAP, ZBED1, ZBTB33, ZFX, ZMYM3, ZNF41

Column: supp_gr.275677.121_Supplemental_Table_S5.xlsx-NA18502-Gene
Caption: Supplemental Material
Genes (108): ACOT9, AKAP17A, AMMECR1, APEX2, APOO, ARHGAP4, ARMCX3, ARMCX5, ASMTL, ATP11C, ATP6AP1, ATP6AP2, BEX4, BRCC3, BTK, CCDC22, CD99L2, CDK16, CENPI, CHM, CUL4B, CYSLTR1, DOCK11, EIF1AX, EIF2S3, ENOX2, EOLA1, FAM3A, FLNA, FMR1, FUNDC1, G6PD, GTPBP6, HCFC1, HMGB3, HTATSF1, HUWE1, IDS, IGBP1, IRAK1, KIF4A, LAGE3, LAMP2, MAGED1, MAGED2, MAP7D3, MBNL3, MBTPS2, MECP2, MED14, MID1IP1, MSL3, MTMR1, NAA10, NSDHL, OGT, OTUD5, PABIR2, PGRMC1, PHF6, PHF8, PHKA2, PIGA, PIN4, PIR, PLCXD1, PLS3, PRAF2, PRDX4, PRKX, PUDP, RADX, RBM3, RLIM, RP2, RPL10, RPL39, RPS4X, RPS6KA3, SASH3, SEPTIN6, SLC25A43, SLC25A6, SLC9A6, SMC1A, SOWAHD, SUV39H1, TAF1, TAF9B, TASL, TBC1D25, TBL1X, TCEAL3, TCEAL4, TIMP1, TLR7, TMEM164, TRAPPC2, TSPYL2, TXLNG, UPF3B, VMA21, WDR13, WWC3, XIAP, ZBED1, ZFX, ZNF275

Column: supp_gr.275677.121_Supplemental_Table_S5.xlsx-NA18511-Gene
Caption: Supplemental Material
Genes (129): ACOT9, AKAP17A, ALG13, AMER1, AMMECR1, ARHGAP4, ARMCX2, ARMCX3, ATG4A, ATP11C, ATP6AP1, ATP7A, BRCC3, BTK, C1GALT1C1, CCDC22, CD99L2, CDK16, CHIC1, CHM, CLIC2, CSTF2, CUL4B, CYBB, CYSLTR1, DNASE1L1, DYNLT3, EDA2R, EIF1AX, EIF2S3, ELF4, EMD, EOLA1, EOLA2, FAM3A, FLNA, FUNDC1, G6PD, GDI1, GK, GPR174, GSPT2, HAUS7, HCFC1, HNRNPH2, IDS, IGBP1, IRAK1, KDM6A, KIF4A, KLHL15, LAGE3, LAMP2, MAP7D2, MAP7D3, MBNL3, MECP2, MSL3, MSN, MTMR1, NSDHL, OCRL, OGT, P2RY8, PGK1, PGRMC1, PHKA2, PIGA, PIN4, PIR, PLCXD1, PLS3, PLXNA3, POLA1, PPP1R3F, PPP2R3B, PRKX, PRPS1, RAB39B, RBM3, RENBP, RLIM, RNF113A, RPL10, RPS4X, RPS6KA3, SASH3, SAT1, SCML1, SEPTIN6, SH3BGRL, SH3KBP1, SLC25A43, SLC38A5, SLC9A6, SLC9A7, SMC1A, STAG2, STEEP1, STK26, SUV39H1, SYAP1, TAB3, TAF1, TAF9B, TASL, TBC1D25, TBL1X, TCEAL3, TCEAL4, THOC2, TIMP1, TLR7, TMEM164, TSR2, TXLNG, UBL4A, UPRT, VMA21, WDR13, WWC3, XIAP, ZBED1, ZBTB33, ZFX, ZMYM3, ZNF275, ZNF41, ZNF75D

Column: supp_gr.275677.121_Supplemental_Table_S5.xlsx-NA19190-Gene
Caption: Supplemental Material
Genes (108): ACOT9, ACSL4, AKAP17A, AMER1, AMMECR1, APOO, ARMCX2, ARMCX5, ASMTL, ATG4A, ATP11C, ATP6AP1, ATP6AP2, BEX4, BRCC3, CCDC22, CCNQ, CD99L2, CDK16, CENPI, CETN2, CLIC2, CTPS2, CUL4B, CYBB, DMD, DYNLT3, EDA2R, EIF1AX, EIF2S3, ELK1, EOLA1, ERCC6L, FAM199X, FAM3A, FMR1, FTSJ1, G6PD, GK, GPKOW, GPR174, GRIPAP1, HAUS7, HCFC1, HDAC8, HMGN5, HUWE1, IDS, IGBP1, IRAK1, KIF4A, LAMP2, MAP7D3, MECP2, MSL3, MTMR1, NKRF, NONO, OTUD5, P2RY10, PIGA, PIR, PRAF2, PRDX4, PRKX, PRPS2, RAP2C, RBM3, RP2, RPL39, RPS4X, RPS6KA3, SASH3, SAT1, SEPTIN6, SH3BGRL, SLC25A43, SLC25A6, SLC38A5, SLC9A6, SLC9A7, SMC1A, SMS, STEEP1, STS, SYAP1, TAF9B, TBL1X, TCEAL4, TCEAL8, TLR7, TMEM164, TMSB4X, TRAPPC2, TRMT2B, TSC22D3, TSR2, TXLNG, UPF3B, VMA21, WDR13, XIAP, ZBED1, ZBTB33, ZDHHC9, ZFX, ZNF275, ZNF75D

Column: supp_gr.275677.121_Supplemental_Table_S5.xlsx-NA19201-Gene
Caption: Supplemental Material
Genes (64): ACOT9, APEX2, BEX4, BRCC3, C1GALT1C1, CD99L2, CDK16, DDX3X, DKC1, DNASE1L1, EIF2S3, ELF4, ELK1, EOLA1, FLNA, G6PD, GRIPAP1, HCFC1, HTATSF1, HUWE1, IDS, IGBP1, IRAK1, KIF4A, LAMP2, MAGED2, MAP7D3, MED14, MORF4L2, MSL3, MSN, NSDHL, OGT, OTUD5, P2RY8, PDHA1, PDK3, PHF6, PIR, PRKX, PRPS2, PUDP, RBM3, RBMX, RPL10, RPL39, RPS4X, RPS6KA3, SASH3, SLC25A5, SLC25A6, SNX12, STK26, SYAP1, TAF1, TAF9B, TASL, TLR7, TMSB4X, TXLNG, UBA1, UBL4A, XIAP, ZBED1

Column: supp_gr.275677.121_Supplemental_Table_S5.xlsx-NA20502-Gene
Caption: Supplemental Material
Genes (48): ACOT9, AKAP17A, APOO, ARHGAP4, BTK, CD99L2, CXorf38, DDX3X, DOCK11, ELF4, FAM3A, FMR1, GEMIN8, HCFC1, HNRNPH2, HUWE1, IDS, INTS6L, IRAK1, KDM6A, LAMP2, MAGEH1, MAP7D3, P2RY8, PDK3, PHF6, PHF8, POLA1, PRICKLE3, PRKX, PUDP, SASH3, SEPTIN6, SLC25A43, SLC25A6, SLC9A7, SMC1A, STS, TIMP1, TLR7, TMSB4X, UBA1, UBE2A, USP11, USP9X, VMA21, XIAP, ZBED1

Column: supp_gr.275677.121_Supplemental_Table_S5.xlsx-NA20504-Gene
Caption: Supplemental Material
Genes (53): ACOT9, AIFM1, APOO, ARHGAP4, ATP6AP2, CCDC22, CFP, DHRSX, DKC1, ELF4, EOLA1, FAM3A, G6PD, GK, GRIPAP1, HCFC1, IDS, IRAK1, ITM2A, LAGE3, LAMP2, MAGED2, MED14, MID1IP1, MSL3, MTMR1, NXT2, PDK3, PIGA, PLCXD1, PLXNA3, PRKX, PRPS2, PUDP, RBM3, RPS4X, SLC25A43, SLC25A6, TAB3, TASL, TBC1D25, TCEAL4, TFE3, TLR7, TMEM164, TRAPPC2, UBA1, UBL4A, VBP1, XIAP, ZBED1, ZFX, ZMYM3

Column: supp_gr.275677.121_Supplemental_Table_S5.xlsx-NA20507-Gene
Caption: Supplemental Material
Genes (42): ACOT9, AKAP17A, APOO, ARHGAP4, BRCC3, DDX3X, DOCK11, EIF2S3, ELF4, FMR1, FUNDC1, HCFC1, HUWE1, IDH3G, IDS, ITM2A, MAGEH1, MSL3, MTMR1, NSDHL, PDK3, POLA1, PRKX, PRPS2, PUDP, RBM10, RBM3, SASH3, SAT1, SH3BGRL, SLC25A43, SLC25A5, TAF9B, TBC1D25, TLR7, TXLNG, UBA1, USP9X, UTP14A, VBP1, ZBED1, ZFX

Column: supp_gr.275677.121_Supplemental_Table_S5.xlsx-NA20529-Gene
Caption: Supplemental Material
Genes (48): ACOT9, AIFM1, AKAP17A, BEX2, BTK, CD99L2, CUL4B, DOCK11, DYNLT3, ELF4, EOLA1, ERCC6L, GRIPAP1, HAUS7, HNRNPH2, IDS, IL3RA, KIF4A, LAMP2, MAGED1, MAGED2, MED14, NSDHL, P2RY8, PDK3, PHF6, PIR, PJA1, PLS3, PRKX, PUDP, SAT1, SLC25A43, SNX12, STS, SUV39H1, TBC1D25, TCEAL4, TIMP1, TMEM164, TMSB4X, TXLNG, UBA1, UPRT, XIAP, ZBED1, ZFX, ZNF275

Column: supp_gr.275677.121_Supplemental_Table_S5.xlsx-NA20540-Gene
Caption: Supplemental Material
Genes (46): ACOT9, AIFM1, ARHGAP4, BTK, CD99L2, DKC1, DOCK11, EIF1AX, ELF4, FAM3A, FMR1, G6PD, GDI1, HCFC1, HTATSF1, IDS, IRAK1, ITM2A, LAGE3, MAGED1, MORF4L2, PHF6, PIR, PLXNA3, POLA1, PRKX, PUDP, SAT1, SLC25A43, SNX12, STK26, STS, TASL, TCEAL4, TIMP1, TLR7, TRAPPC2, UBA1, UBL4A, UBQLN2, USP9X, VBP1, WWC3, ZBED1, ZBTB33, ZDHHC9

Column: supp_gr.275677.121_Supplemental_Table_S5.xlsx-NA20585-Gene
Caption: Supplemental Material
Genes (41): ACOT9, APOO, ARHGAP4, ARMCX3, BCAP31, BTK, CD99L2, CYBB, EIF1AX, EIF2S3, ELF4, FMR1, GK, GPR174, HMGN5, ITM2A, LAMP2, MAP7D2, MED14, MORF4L2, MTMR1, OTUD5, PDK3, PHF6, SASH3, SAT1, SEPTIN6, SLC25A43, SLC38A5, SNX12, STK26, TAF9B, TCEAL4, TIMP1, TLR7, TMSB4X, TRAPPC2, USP9X, WWC3, XIAP, ZBED1

Column: supp_gr.275677.121_Supplemental_Table_S5.xlsx-NA20756-Gene
Caption: Supplemental Material
Genes (59): ACOT9, AIFM1, APOO, ARMCX3, ASMTL, ATP7A, BTK, C1GALT1C1, CCDC22, CD99L2, DDX3X, DHRSX, DYNLT3, EIF1AX, EIF2S3, ELF4, FMR1, GPR174, GTPBP6, HAUS7, HCFC1, HNRNPH2, HUWE1, ITM2A, KDM6A, LAMP2, MAP7D2, MAP7D3, MED14, MORF4L2, MTMR1, PABIR2, PLCXD1, PRKX, RAB33A, RBM3, RPS4X, SASH3, SH3BGRL, SLC9A7, SMC1A, SNX12, SUV39H1, TAF9B, TASL, TBC1D25, TBL1X, TCEAL4, TIMP1, TLR7, TMSB4X, TRAPPC2, TSPYL2, TXLNG, USP9X, XIAP, ZBTB33, ZFX, ZNF275

Column: supp_gr.275677.121_Supplemental_Table_S5.xlsx-NA20760-Gene
Caption: Supplemental Material
Genes (32): ACOT9, AIFM1, AKAP17A, ARHGAP4, ARMCX3, CCDC22, CD99L2, DOCK11, ELF4, HTATSF1, HUWE1, IDS, INTS6L, ITM2A, MBNL3, MORF4L2, MSL3, MTMR1, PDK3, PHF8, PRKX, SASH3, SH3BGRL, SNX12, STK26, TMSB4X, TRAPPC2, TSR2, UBQLN2, VMA21, ZFX, ZNF275

Column: supp_gr.275677.121_Supplemental_Table_S5.xlsx-NA20766-Gene
Caption: Supplemental Material
Genes (59): ACOT9, AKAP17A, ARHGAP4, ARMCX3, ASMTL, ATP6AP1, BTK, CENPI, CLIC2, CYBB, DDX3X, DNASE1L1, EDA2R, EIF2S3, ELF4, FAM3A, FLNA, GDI1, GPR174, GRIPAP1, HCFC1, HUWE1, IRAK1, ITM2A, MED14, NXT2, PHF6, PIR, PLCXD1, PRICKLE3, PRKX, PRPS2, PUDP, RBM3, RPL10, RPS4X, SASH3, SH3BGRL, SLC25A43, SLC25A5, SLC25A6, SLC9A7, SMC1A, SNX12, STS, TAF9B, TBC1D25, TIMM17B, TIMP1, TLR7, TMSB4X, TXLNG, UBA1, UBL4A, USP9X, VBP1, VMA21, ZBED1, ZFX

Column: supp_gr.275677.121_Supplemental_Table_S5.xlsx-NA20768-Gene
Caption: Supplemental Material
Genes (57): ACOT9, APOO, ARHGAP4, ARHGEF6, ARMCX3, ATP7A, BRCC3, BTK, CCDC22, CD99L2, EDA2R, EIF2S3, FAM199X, FMR1, GDI1, GPR174, GTPBP6, HCFC1, ITM2A, LAMP2, MAGED1, MAGED2, MAP7D3, MBNL3, MED12, MED14, MORF4L2, MSL3, MTMR1, NONO, PGK1, PHF6, PHF8, PIR, PRKX, RBMX, SASH3, SEPTIN6, SLC25A43, SLC25A5, SLC25A6, SLC9A7, SNX12, STK26, TASL, TBL1X, TCEAL4, TFE3, TIMP1, TMSB4X, TRAPPC2, VBP1, XIAP, ZBED1, ZBTB33, ZFX, ZNF275

Column: supp_gr.275677.121_Supplemental_Table_S5.xlsx-NA20769-Gene
Caption: Supplemental Material
Genes (51): ACOT9, AKAP17A, ALG13, APOO, ARHGAP4, ARMCX3, BTK, CCDC22, CD99L2, CENPI, CXorf38, EIF1AX, EIF2S3, ELF4, FLNA, FMR1, FTSJ1, GRIPAP1, GTPBP6, HAUS7, HCFC1, HNRNPH2, IDS, IRAK1, LAMP2, MAGED2, MCTS1, MED14, MSL3, NXT2, PHF6, PIR, PRKX, PRPS2, PUDP, RPS4X, SH3BGRL, SLC25A5, SLC38A5, SMC1A, SNX12, STK26, SYAP1, TASL, TFE3, TIMM17B, TMSB4X, TXLNG, USP9X, VBP1, ZBED1

Column: supp_gr.275677.121_Supplemental_Table_S5.xlsx-NA20771-Gene
Caption: Supplemental Material
Genes (70): ACOT9, AKAP17A, APEX2, APOO, ARMCX2, ARMCX3, ARMCX6, ASMTL, ATP7A, BTK, C1GALT1C1, CD99L2, CUL4B, DHRSX, DKC1, EDA2R, EIF2S3, FAM3A, FMR1, FUNDC1, G6PD, GRIPAP1, GTPBP6, HCFC1, HDAC8, HNRNPH2, INTS6L, IRAK1, ITM2A, KDM6A, LAGE3, LAMP2, MAGEH1, MAP7D3, MECP2, MED14, MORF4L2, NAA10, NXT2, P2RY8, PJA1, PLCXD1, PLXNA3, PRKX, PRPS2, RAP2C, SASH3, SEPTIN6, SLC25A43, SLC25A6, SLC9A7, SNX12, STK26, SUV39H1, TASL, TBC1D25, TCEAL4, TIMM17B, TIMP1, TLR7, TMEM164, TMSB4X, TRAPPC2, TXLNG, UBA1, UBL4A, WWC3, ZBED1, ZBTB33, ZFX

Column: supp_gr.275677.121_Supplemental_Table_S5.xlsx-NA20790-Gene
Caption: Supplemental Material
Genes (64): ACOT9, AIFM1, AKAP17A, APOO, ARHGAP4, ASMTL, ATP6AP2, ATRX, BRCC3, BTK, C1GALT1C1, CCDC22, CD99L2, DDX3X, EIF1AX, ELF4, EMD, FMR1, GRIPAP1, GTPBP6, HCCS, HCFC1, IDS, INTS6L, IRAK1, ITM2A, KDM5C, KDM6A, KLHL15, LAGE3, LAMP2, MAGT1, MAP7D3, MED14, MMGT1, MORF4L2, P2RY8, PDK3, PIR, PRKX, PRPS2, PUDP, RAP2C, RBM3, RPS4X, SASH3, SH3BGRL, SLC10A3, SLC25A6, SLC9A7, STK26, TAF9B, TBC1D25, TBL1X, TFE3, TIMM17B, TRAPPC2, UBL4A, UPRT, VBP1, VMA21, XIAP, ZBED1, ZNF275

Column: supp_gr.275677.121_Supplemental_Table_S5.xlsx-NA20804-Gene
Caption: Supplemental Material
Genes (54): ACOT9, APEX2, APOO, ARHGAP4, ASMTL, BEX4, BTK, C1GALT1C1, CD99L2, CFP, DDX3X, DKC1, DOCK11, EIF1AX, EOLA1, FMR1, GRIPAP1, GTPBP6, HAUS7, HDAC8, IDS, LAMP2, MAGED2, MSL3, NONO, NXT2, PABIR2, PDK3, PGRMC1, PHF8, PIN4, PLP2, PRKX, PUDP, RPS4X, SAT1, SEPTIN6, SH3BGRL, SLC9A6, SMC1A, STK26, TFE3, TIMM17B, TIMM8A, TIMP1, TLR7, TMSB4X, TSR2, USP9X, VMA21, XIAP, ZBED1, ZFX, ZNF275

Column: supp_gr.275677.121_Supplemental_Table_S5.xlsx-NA20813-Gene
Caption: Supplemental Material
Genes (58): ACOT9, AIFM1, ARHGAP4, ARMCX3, ARMCX5, ARMCX6, ASMTL, CCDC22, CD99L2, CENPI, CYBB, DDX3X, DHRSX, DYNLT3, EDA2R, ELF4, EOLA1, FAM199X, FMR1, GRIPAP1, HTATSF1, IDS, INTS6L, KRABD4, MAGED2, MAGEH1, MBNL3, MED12, MORF4L2, MTMR1, NXT2, P2RY8, PGK1, PIGA, PIR, PJA1, PUDP, RLIM, SAT1, SEPTIN6, SH3BGRL, SLC9A6, SMC1A, SUV39H1, TAF9B, TBC1D25, TFE3, TIMM17B, TLR7, TRMT2B, TXLNG, UTP14A, VBP1, WWC3, XIAP, ZBED1, ZFX, ZNF275

Column: supp_gr.275677.121_Supplemental_Table_S5.xlsx-NA20826-Gene
Caption: Supplemental Material
Genes (41): ACOT9, APEX2, ARHGAP4, DMD, DOCK11, ELF4, GRIPAP1, HCFC1, HMGN5, HTATSF1, IDS, INTS6L, IRAK1, ITM2A, LAMP2, MBNL3, MORF4L2, MSL3, MTMR1, PIR, PRICKLE3, PRKX, PUDP, RAB33A, SASH3, SAT1, SH3BGRL, SLC25A43, SLC25A5, STK26, SUV39H1, TASL, TIMM17B, TIMP1, TLR7, TMSB4X, TXLNG, VMA21, XIAP, ZBED1, ZFX

Column: supp_gr.275677.121_Supplemental_Table_S5.xlsx-NA20828-Gene
Caption: Supplemental Material
Genes (63): ACOT9, AKAP17A, APOO, ARHGEF6, ARMCX3, BTK, CD99L2, CFP, CLIC2, DHRSX, DOCK11, EIF1AX, EIF2S3, ELF4, FAAH2, FAM199X, FUNDC1, GPR174, GTPBP6, HDAC8, IDS, IL3RA, INTS6L, ITM2A, KDM6A, KLHL15, LAMP2, MAGEH1, MAP7D2, MAP7D3, MED14, MSL3, MTMR1, NSDHL, PHF6, PHF8, PIGA, POLA1, PRKX, PUDP, RAB39B, RPS4X, RPS6KA3, SASH3, SAT1, SEPTIN6, SLC9A7, SNX12, STS, TAB3, TASL, THOC2, TLR7, TMSB4X, TRAPPC2, TXLNG, WWC3, ZBED1, ZBTB33, ZDHHC9, ZFX, ZMYM3, ZNF275

Column: supp_gr.275677.121_Supplemental_Table_S5.xlsx-HG00146-Gene
Caption: Supplemental Material
Genes (61): ACSL4, AKAP17A, APEX2, ARMCX3, ASMTL, ATP6AP1, ATP6AP2, BTK, CFP, CXorf38, DDX3X, DYNLT3, EDA2R, EIF1AX, ELF4, FAM3A, FLNA, FMR1, G6PD, GDI1, GPR174, GTPBP6, HAUS7, HCFC1, HNRNPH2, HUWE1, IDS, IL3RA, IRAK1, ITM2A, KDM6A, LAMP2, MED12, MSL3, NXT2, PGRMC1, PHF6, PLCXD1, PLXNA3, PRKX, PRPS2, PUDP, RAB9A, RBM10, RPL10, SASH3, SEPTIN6, SNX12, TAF9B, TASL, TFE3, TIMP1, TMSB4X, TXLNG, UBL4A, UPF3B, VBP1, WWC3, XIAP, ZBED1, ZNF275

Column: supp_gr.275677.121_Supplemental_Table_S5.xlsx-HG00285-Gene
Caption: Supplemental Material
Genes (50): ACSL4, AIFM1, ARMCX3, BTK, C1GALT1C1, CXorf38, DMD, DOCK11, EIF1AX, ELF4, FAM199X, FMR1, GEMIN8, GRIPAP1, HCFC1, IL2RG, ITM2A, LAMP2, MAGED2, MED12, MED14, MORF4L2, MSL3, NSDHL, P2RY8, PDK3, PHF6, PIR, PRICKLE3, PRKX, PUDP, RPS4X, SH3BGRL, SLC25A6, SLC9A7, SNX12, STK26, SUV39H1, TASL, TBC1D25, TIMM17B, TLR7, TMEM164, TXLNG, VMA21, WDR44, XIAP, ZBTB33, ZFX, ZNF275

Column: supp_gr.275677.121_Supplemental_Table_S5.xlsx-HG00346-Gene
Caption: Supplemental Material
Genes (70): ACSL4, AIFM1, ARAF, ARHGAP4, ARMCX3, ASMTL, ATP6AP1, BRCC3, C1GALT1C1, CCDC22, CD99L2, DHRSX, DIAPH2, DKC1, DMD, DNASE1L1, DYNLT3, EIF1AX, EIF2S3, ELF4, GDI1, GPR174, GTPBP6, HCFC1, HUWE1, INTS6L, LAMP2, MAGED1, MAGED2, MAGEH1, MAP7D2, MAP7D3, MED12, MORF4L2, NONO, NSDHL, PDK3, PGK1, PHF6, PHF8, PIR, PLCXD1, PRKX, PRPS2, PUDP, RBM10, RBMX, RPL10, SASH3, SEPTIN6, SH3BGRL, SH3KBP1, SLC25A6, SLC9A7, SMC1A, STEEP1, STS, TAF9B, TASL, TBC1D25, TCEAL4, TIMP1, TLR7, TMEM164, TMSB4X, USP9X, UTP14A, VMA21, XIAP, ZBED1

Column: supp_gr.275677.121_Supplemental_Table_S5.xlsx-HG00376-Gene
Caption: Supplemental Material
Genes (65): ACSL4, AIFM1, APOO, ARHGAP4, ATP6AP1, CD99L2, CDK16, CENPI, CSTF2, CYBB, DDX3X, DMD, DNASE1L1, DYNLT3, EIF1AX, ELF4, EMD, FLNA, GRIPAP1, GTPBP6, HAUS7, HDAC8, HUWE1, INTS6L, IRAK1, ITM2A, LAGE3, LAMP2, MAGED2, MTMR1, NONO, NSDHL, PDK3, PHF6, PNPLA4, PRKX, PRPS2, PUDP, RPL10, RPS4X, RPS6KA3, SASH3, SH3BGRL, SLC25A5, SLC25A6, SLC38A5, SLC9A6, SLC9A7, STEEP1, STK26, STS, TBL1X, TFE3, TIMM17B, TIMP1, TMLHE, TMSB4X, TRAPPC2, TRMT2B, TXLNG, UBL4A, USP11, XIAP, ZBTB33, ZNF275

Column: supp_gr.275677.121_Supplemental_Table_S5.xlsx-NA12873-Gene
Caption: Supplemental Material
Genes (56): ACSL4, AIFM1, AKAP17A, ARHGAP4, ARMCX3, ASMTL, ATP7A, C1GALT1C1, DHRSX, DOCK11, EDA2R, EIF1AX, FAM199X, FAM3A, GDI1, GTPBP6, IRAK1, ITM2A, KIF4A, LAGE3, LAMP2, MAGED2, MAP7D3, MBTPS2, MED12, MED14, NXT2, PIR, PLCXD1, PLS3, PRKX, PRPS2, RBMX, RPS4X, RPS6KA3, SAT1, SEPTIN6, SH3BGRL, SLC25A43, SLC25A5, SLC25A6, SLC9A7, SMS, STS, TAF9B, TBL1X, TIMP1, TLR7, TMSB4X, TRAPPC2, TSC22D3, UBL4A, UPRT, USP9X, VBP1, ZNF275

Column: supp_gr.275677.121_Supplemental_Table_S5.xlsx-NA18489-Gene
Caption: Supplemental Material
Genes (87): ACSL4, AKAP17A, ALG13, APOO, ARHGEF6, ASMTL, ATP11C, ATP6AP1, BTK, CD99L2, CLIC2, CTPS2, CUL4B, DKC1, DMD, DNASE1L1, EIF1AX, EIF2S3, ELF4, EOLA1, EOLA2, FAM3A, FLNA, FMR1, G6PD, GPKOW, GPR174, GTPBP6, HAUS7, HDAC8, HTATSF1, IDS, IGBP1, INTS6L, IRAK1, ITM2A, KIF4A, LAGE3, LAMP2, MAGED2, MAP7D3, MBNL3, MED14, MSL3, MTMR1, NSDHL, OTUD5, P2RY8, PABIR2, PHF6, PHF8, PHKA2, PLCXD1, POLA1, PRKX, PRPS1, PUDP, RBM3, RPGR, RPS6KA3, SEPTIN6, SH3KBP1, SLC25A43, SLC25A6, SLC9A6, SMC1A, SNX12, STEEP1, STK26, SYAP1, TBC1D25, TBL1X, TCEAL4, TLR7, TRAPPC2, TSC22D3, TXLNG, UBL4A, UPF3B, UPRT, VMA21, XIAP, ZBED1, ZBTB33, ZC4H2, ZFX, ZNF275

Column: supp_gr.275677.121_Supplemental_Table_S5.xlsx-NA18508-Gene
Caption: Supplemental Material
Genes (51): ACSL4, AKAP17A, ARHGAP4, ARHGEF6, ASMTL, ATP11C, ATP6AP1, BTK, CDK16, CUL4B, DKC1, DMD, DNASE1L1, EIF1AX, ELK1, FAM199X, FAM3A, FLNA, G6PD, GPKOW, HCFC1, HMGN5, IDS, INTS6L, IRAK1, LAMP2, MSL3, NSDHL, PHF6, PHF8, PIN4, PIR, PLCXD1, PRAF2, PRKX, PRPS2, RPL10, RPL39, RPS4X, SH3BGRL, SH3KBP1, STK26, STS, SYAP1, TASL, TMSB4X, TRAPPC2, TSR2, TXLNG, UBA1, ZFX

Column: supp_gr.275677.121_Supplemental_Table_S5.xlsx-NA18873-Gene
Caption: Supplemental Material
Genes (97): ACSL4, APEX2, ARHGAP4, ARMCX2, ARMCX3, ASMTL, ATP11C, ATP6AP1, ATP7A, BRWD3, BTK, C1GALT1C1, CENPI, CTPS2, CXorf38, DHRSX, DMD, DNASE1L1, EIF1AX, EIF2S3, ELF4, ELK1, EOLA1, EOLA2, FLNA, FMR1, FTSJ1, FUNDC1, GDI1, GPC4, GPKOW, GPR174, HCFC1, HDAC8, HMGB3, IDS, INTS6L, IRAK1, ITM2A, KDM6A, LAMP2, MAGED2, MED12, MOSPD2, MSL3, MTMR1, NSDHL, P2RY10, P2RY8, PGK1, PHF6, PHF8, PIGA, PIM2, PIN4, PLCXD1, PLS3, PORCN, PRKX, PRPS2, PUDP, RADX, RBM3, RBM41, RBMX, RLIM, RPL10, RPS4X, RPS6KA3, SASH3, SEPTIN6, SH3BGRL, SLC25A43, SMS, SNX12, STK26, STS, TAB3, TAF9B, TBL1X, TCEAL4, TIMP1, TMSB4X, TRAPPC2, TXLNG, UBA1, UPF3B, UPRT, VBP1, WWC3, XIAP, ZBTB33, ZDHHC9, ZFX, ZMYM3, ZNF275, ZNF41

Column: supp_gr.275677.121_Supplemental_Table_S5.xlsx-NA19099-Gene
Caption: Supplemental Material
Genes (97): ACSL4, AKAP17A, AMOT, ARHGAP4, ARMCX2, ASMTL, ATP11C, ATP6AP2, ATP7A, ATRX, BEX4, BTK, C1GALT1C1, CD99L2, CDK16, CYBB, DKC1, DMD, DNASE1L1, EBP, EIF1AX, EIF2S3, ELK1, EOLA2, FLNA, FMR1, G6PD, GDI1, GNL3L, GPKOW, GPR174, GRIPAP1, HCFC1, HDAC8, HMGB3, HUWE1, IDS, IL3RA, INTS6L, IRAK1, LAGE3, LAMP2, MAGED2, MAGEH1, MAP7D2, MAP7D3, MBNL3, MBTPS2, MECP2, MED14, MSL3, NONO, NXT2, OCRL, OTUD5, P2RY10, P2RY8, PDK3, PGRMC1, PIM2, PIR, PLCXD1, PRKX, PRPS2, PUDP, RBM3, RBMX2, RLIM, RPS4X, RPS6KA3, SH3BGRL, SLC10A3, SLC25A43, SLC25A6, SLC9A7, SMC1A, SPIN4, STK26, STS, SYAP1, TAF9B, TBL1X, TCEAL4, TMEM164, TMSB4X, TRMT2B, TSR2, TXLNG, UPRT, VMA21, WDR13, XIAP, ZBED1, ZC4H2, ZDHHC9, ZFX, ZNF275

Column: supp_gr.275677.121_Supplemental_Table_S5.xlsx-NA19225-Gene
Caption: Supplemental Material
Genes (108): ACSL4, AIFM1, AKAP17A, ALG13, APEX2, APOO, ARHGAP4, ARHGAP6, ARMCX3, ATP11C, ATP6AP2, BRWD3, CCDC22, CD99L2, CENPI, CFP, CHM, CUL4B, CYBB, DDX3X, DHRSX, DMD, DNASE1L1, DYNLT3, EDA2R, EIF2S3, ELK1, EOLA1, EOLA2, ERCC6L, FAM3A, FLNA, FMR1, FTSJ1, FUNDC1, G6PD, GDI1, GPKOW, GPR174, GRIPAP1, GSPT2, GTPBP6, HAUS7, HCCS, HCFC1, HTATSF1, HUWE1, IDS, IGBP1, IL1RAPL1, IRAK1, ITM2A, KRABD4, LAGE3, LAMP2, MAGED1, MAGED2, MAP7D2, MAP7D3, MBNL3, MBTPS2, MED14, MSL3, MTMR1, NXT2, OCRL, OGT, PHKA2, PIGA, PIM2, PIN4, PIR, PLCXD1, PPP2R3B, PRAF2, PRICKLE3, PRKX, PUDP, RPL10, RPL39, RPS4X, SEPTIN6, SH3KBP1, SLC10A3, SLC25A43, SLC9A6, SLC9A7, SMC1A, SMS, STK26, STS, SYAP1, TAB3, TAF1, TBL1X, TIMP1, TLR7, TMSB4X, TRAPPC2, TRMT2B, TXLNG, UPRT, XIAP, ZBED1, ZBTB33, ZDHHC9, ZFX, ZNF275

Column: supp_gr.275677.121_Supplemental_Table_S5.xlsx-NA20508-Gene
Caption: Supplemental Material
Genes (64): ACSL4, APOO, ARHGAP4, ASMTL, BCOR, BRCC3, C1GALT1C1, CCDC22, CD99L2, CLIC2, DMD, ELF4, FAM50A, FUNDC1, GRIPAP1, HCFC1, HUWE1, IDS, INTS6L, ITM2A, KDM6A, MAGED1, MAGED2, MAGEH1, MAP7D3, MBTPS2, MED12, MED14, MSL3, MTMR1, NXT2, P2RY8, PBDC1, PHF6, PRKX, PRPS1, PUDP, RBM3, RPS6KA3, SASH3, SEPTIN6, SH3BGRL, SLC25A43, SLC25A5, SLC38A5, SLC9A7, SMC1A, SMS, SNX12, TASL, TBC1D25, TBL1X, TCEAL4, TIMP1, TLR7, TMEM164, TMSB4X, TRAPPC2, TXLNG, VBP1, VMA21, WWC3, ZBTB33, ZNF275

Column: supp_gr.275677.121_Supplemental_Table_S5.xlsx-NA20795-Gene
Caption: Supplemental Material
Genes (68): ACSL4, AKAP17A, AMMECR1, ARHGAP4, ARMCX2, ARMCX3, ASMTL, ATRX, BCOR, CD99L2, CXorf38, CYBB, DDX3X, DYNLT3, EIF2S3, ELF4, FAM199X, FAM3A, FMR1, GDI1, GPR174, GTPBP6, HCFC1, INTS6L, IRAK1, ITM2A, KDM6A, LAGE3, MAGED1, MAGED2, MAP7D3, MBTPS2, MECP2, MED12, MED14, MSL3, NKRF, NXT2, P2RY8, PABIR2, PLCXD1, POLA1, PRICKLE3, PRKX, PRPS2, PUDP, RBM3, RPL10, SASH3, SAT1, SEPTIN6, SLC9A7, SNX12, STS, TBC1D25, TCEAL4, TLR7, TMSB4X, TRAPPC2, TRMT2B, TSC22D3, TXLNG, UBL4A, USP9X, UTP14A, XIAP, ZBED1, ZNF75D

Column: supp_gr.275677.121_Supplemental_Table_S5.xlsx-NA20797-Gene
Caption: Supplemental Material
Genes (60): ACSL4, AKAP17A, APOO, ARHGAP4, ARMCX3, ASMTL, ATG4A, ATRX, CD99L2, CXorf38, CYBB, DNASE1L1, DOCK11, DYNLT3, EIF1AX, EIF2S3, ELF4, GPR174, HTATSF1, IDS, IL3RA, INTS6L, ITM2A, KDM6A, LAMP2, MAGED1, MAGED2, MAGEH1, MAP7D2, MAP7D3, MED12, MED14, MORF4L2, MTMR1, NKAP, NSDHL, NXT2, PDK3, PHF6, PHF8, PIM2, PIR, PJA1, PUDP, RPL39, RPS4X, RPS6KA3, SH3BGRL, SLC25A43, STK26, TBC1D25, TMEM164, TMSB4X, TRAPPC2, TRMT2B, ZBED1, ZDHHC9, ZFX, ZNF275, ZNF75D

Column: supp_gr.275677.121_Supplemental_Table_S5.xlsx-NA11995-Gene
Caption: Supplemental Material
Genes (55): AIFM1, AKAP17A, APEX2, ARHGAP6, ARMCX3, ASMTL, BTK, CCDC22, CD99L2, EDA2R, EIF1AX, EOLA2, ERCC6L, FMR1, GPC4, GTPBP6, HAUS7, HMGB3, IDS, ITM2A, LAMP2, MAGED2, MAP7D3, MBNL3, MED14, PDHA1, PHF6, PIM2, PNPLA4, PRICKLE3, PRKX, PUDP, RPS4X, SASH3, SAT1, SH3BGRL, SLC25A6, SLC9A6, SLC9A7, SMS, SNX12, STK26, STS, TASL, TFE3, TMSB4X, TRAPPC2, TRMT2B, TXLNG, UBL4A, USP9X, VCF2, XIAP, ZBED1, ZNF275

Column: supp_gr.275677.121_Supplemental_Table_S5.xlsx-NA20505-Gene
Caption: Supplemental Material
Genes (62): AKAP17A, ASMTL, BEX4, BTK, CCDC22, CD99L2, CENPI, CFP, CYBB, DDX3X, EDA2R, FAM3A, GDI1, GEMIN8, GPC4, GTPBP6, HTATSF1, HUWE1, IRAK1, LAGE3, LAMP2, MAGED1, MAGED2, MAGEH1, MAP7D2, MED12, MORF4L2, NXT2, P2RY8, PHF6, PRICKLE3, PRKX, PRPS2, RBM3, SASH3, SEPTIN6, SH3BGRL, SLC25A43, SLC25A5, SLC25A6, SLC9A7, SMC1A, SMS, SNX12, STK26, SUV39H1, TBC1D25, TCEAL4, THOC2, TIMM8A, TIMP1, TLR7, TMSB4X, TRAPPC2, TSC22D3, TXLNG, UBA1, UBL4A, UPRT, VBP1, WWC3, ZBED1

Column: supp_gr.275677.121_Supplemental_Table_S5.xlsx-HG00171-Gene
Caption: Supplemental Material
Genes (35): AIFM1, ALG13, APOO, ARMCX3, BEX2, BTK, C1GALT1C1, CD99L2, CLIC2, DKC1, EIF2S3, ELF4, HNRNPH2, IDS, INTS6L, LAGE3, LAMP2, MORF4L2, MSL3, PDK3, PIM2, PIN4, PUDP, RPS4X, SLC25A43, SLC25A6, STK26, TCEAL4, TIMM17B, TMSB4X, TXLNG, UPRT, USP9X, UTP14A, VBP1
